Paper: PMC11462489
Source: Rummagene, which extracts columns of genes from supplementary tables. Genes are given as human symbols even where the study used another organism, and not in the table's order.

Column: mmc2.xlsx-Sheet1-Table_S1
Genes (7): LDHA MYOG GAPDH CCND1 LDHB PCNA CDK2

Column: mmc5.xlsx-Sheet1-Unnamed_7
Genes (337): NFS1 CALML4 ITGA9 ATP5MC1 NRSN1 PGM1 WDR1 ATG9A ARHGEF3 MTPN CCPG1 AK1 BLVRA PKLR ARG2 NIM1K FBP1 BATF JPH3 OBSL1 CLSTN1 TMEFF2 NDUFV1 MAVS NDUFS7 RSPO3 AIFM1 COQ8A ESCO2 MGLL NDUFAB1 MCM10 PVALB MTCH2 ECI1 TM6SF1 CMTM8 DKK3 CALM1 TMEM183A ATP1B1 TFDP2 DNMBP ATP7A MPV17 TP63 ANXA1 PREB ABCG1 NDUFA5 GLRX5 SLC16A9 RAD51D DIXDC1 CST7 SLC25A4 DPH5 ABCB1 ALK PRKAG2 MB RPIA LDHB TLN1 FKBP1B SLC44A3 PTTG1IP TEX30 RNFT1 KLHL8 GAPDH ARHGEF9 TTL ATAD2B TPI1 CYBB RO60 HYLS1 DGLUCY NEK9 MPP3 RBM3 TPM3 MMEL1 FGGY GCC2 MFSD2A SPC25 MYBPC1 EAF2 ZBTB41 STK17A RCSD1 NHLRC3 SLC25A20 RCAN1 FXYD6 PTN ZNF800 LDHA PLIN4 PGK2 CALM2 TRPT1 NUDT12 ENTREP1 SBK2 GCN1 ORAI3 SLC2A6 FGF12 BCAT1 SLC5A6 ABHD18 NDUFA13 GLO1 HSCB ABHD3 C3orf18 TPMT PTPRR HECTD2 ASB2 MTMR7 SNAI1 PDCD1LG2 ELN GRTP1 KAZALD1 NDUFS3 PDK4 CCDC88A ABCF2 HTT SLC11A2 NDUFB2 ECH1 ABCB11 ACSS2 KIF5C EVA1B DUSP28 ADARB1 FANCI SPON2 CENPX NOX1 AGXT2 NDUFA10 TMEM62 SMTN CAPZA2 TTLL4 TNFRSF9 LGALS2 TLE5 GART FABP5 IFI27L2 NBEA CENPN VOPP1 ZNF507 TRAF3 ACSBG2 SIAH1 TRPS1 SMCO4 IQUB EGFL7 TPM1 CAT RPL3 FMC1 CNOT7 DHCR24 SOX11 OSTC PLEK MTFP1 CD38 DPYSL3 ADGRG1 KIF11 ETFA GMPPB PCBP4 SNX10 ATP6AP1 SLC22A16 TULP1 DUSP14 MAP1A ITGAV LRRN1 KY EPHX2 CASP8AP2 MRPL15 COX6A1 STXBP4 SYTL1 BCR PLA1A PLAC9 THRSP HSD17B3 PRXL2A SLC8A3 PTPN21 TMEM204 TOP2A LCK ST8SIA5 GRAP2 HSF2 FITM2 SMAD1 KLHL3 NEK6 UQCRC1 RPUSD1 ACOT11 WFS1 FABP3 LGI2 PMM1 FHL3 LPAR5 NCAPD3 CEP76 NDUFS2 NCALD MAD2L1BP PGAM1 TMEM65 WAS DNASE1L3 PDP1 SREBF1 POLR3A MYOZ2 SATB1 CNOT4 CDO1 NTNG2 ADAMTS9 EPHA4 MCEE WBP1L MCF2L DNAAF10 TMEM141 IMPG2 TNNI1 CRYL1 GPI VPS8 MGARP PRR14L MTNR1B FBP2 BOK CSTA GRAMD2B FHL1 HVCN1 EN2 SLC37A4 CLDN1 RPS27L PDK2 HOXA7 PGP METTL21C UBASH3A LARP4B GANC ALAS1 MIGA2 SMTNL2 IKZF3 TNFRSF18 TOGARAM2 SLC25A43 FAR1 P2RY8 SLC38A2 PCMTD1 MRPS6 ISOC2 TPPP3 CYP1B1 TNFAIP6 PCGF5 SLC35G1 PTPRC TFRC ARHGAP11B PRDX1 HADHA SLC35G2 AGTPBP1 CRYZ NAPEPLD MICAL2 NRN1L TIMM8A TFPI THEM4 HHIPL2 FLNA DOK5 RPS6KA1 TNFRSF19 HOXB9 HADHB NDUFV2 MYL10 EMP1 MDH1 TTC9 SNX29 CFAP97D1 TMOD1 TBC1D2B ESM1 CHRDL1 LPL ACAA2 PPP1R14C COX5A SCG5 ZDHHC12 PPP1R3A OIT3 PLIN1

Column: mmc7.xlsx-black-Table_S6_genes_in_the_black_module
Genes (542): ATP23 EMC6 CDC27 QRICH1 UBE2G2 UBE2A VPS37C NEK6 LIG4 TMEM183A ESCO2 NRSN1 HNRNPH2 TLK2 TMEFF2 RNF150 CHPT1 MANEA RNF7 MXD1 NR2C2 DICER1 MAP1LC3B SLC37A4 ASH2L UBE2K ZC3H14 CCDC6 CLUH COPS7A MTARC1 BLOC1S6 SEC22B TRAM1L1 TCN2 FBXW11 GLO1 IRS4 API5 CLDN1 HOOK3 PGAM1 MED10 SUV39H2 EEF1D PRPF6 TSLIG3A RPS27L SLC25A32 SMAD5 TPRKB ARIH2 STK11 ZSWIM8 SMYD1 CNOT12 USP15 PTP4A1 DCPS ADARB1 CROT HNRNPA2B1 SYF2 MAPDA EIF2S2 QSER1 ZNF407 PEX13 ID1 ORAI3 SPSB3 KIF5B ZDHHC3 NAXD RSBN1 NUDT16L1 DNAAF10 SIKE1 ACYP1 AFG1L GEMIN8 SENP5 LIPT2 SNX4 NRBF2 NEK9 ATP6V0A1 PGP MIA3 UBE3C CETP SLK ADGRG1 TTC1 CCDC12 PDCD2 DPAGT1 TMEM65 RNF14 BRD10 SAV1 CAPZA1 FAM8A1 MMGT1 ZDHHC6 NUDT12 NUBP2 TAF7 TMEM184C CFL2 GABPA HOXA7 TPI1 PAPOLB HINT2 SELENOO TXNRD3 PFKL ALKBH4 UBE2G1 TMEM41A PPA1 SLC61A1 ZBTB37 SRM STRN3 SLC25A46 DCUN1D5 USP7 TIPIN TPM1 HS3ST2 HBS1L FHL1 ELP1 CUEDC2 CFDP1 SVBP BLMH LPCAT3 RYR3 PALS1 GCC2 LDHA PARK7 SMCO4 ZBTB6 OSBP2 SCYL2 R3HDM4 BBIP1 CRIPT AGTPBP1 TMEM208 ATF1 TFDP2 NAA50 TAF13 RTF1 CUL4B TANK EMC8 UBFD1 SLC15A4 TMEM128 SMU1 TSN RAB19 ALDH9A1 STX16 BUD31 HSPB1 U2AF1 DUSP1 TOP3A TAF11 TAF3 TIAL1 JADE1 PPP3R1 EIF2A THEM4 SRP54 ANO8 PPP1CA HBA1 MCM10 AMFR AK1 DPH7 TSG101 CNOT4 RABL3 RAB1B PMPCB MOCS1 RBM38 COPS8 PGK2 NARS2 SNX27 EIF4E RLIG1 KDSR ZFAND6 MTMR6 COG2 TMEM117 UBE2I FOCAD HNRNPD NREP TAB3 SLC5A6 WNK1 WFDC1 PTP4A3 KLHDC4 ZC3H8 PTP4A2 MTO1 ERGIC1 PEX10 COPS4 TMEM59 SEC23A MCEE CTCF GOLM2 GEMIN5 NAA35 SUPT20H ANKRA2 SLC35G2 CCPG1 MEAF6 DR1 GTF2A1 BRD3 ACVR2A BCAS3 DST IMPA2 GCN1 HOGA1 DNAJC16 HSD17B3 DCUN1D4 PKLR CCDC25 SYAP1 PBX1 KLHDC2 INIP IKZF5 JMJD6 SUOX BLTP1 H2AZ1 DGCR2 CNST ATOSA TRIM59 SAXO6 GID8 NCOA4 BCL9L MAP2K2 IDNK GMEB1 TPMT TBCD TNFAIP1 DCAF7 DESI2 PLAA MAIP1 TMEM115 POLR3A EIF5 PMS2 CHMP1B TRPC4AP UBE3A BZW2 RNF11 CUL5 TTF1 PRKAG3 TAB2 SEC24A ETF1 COPS2 ARIH1 STRADA PPP3CB FLT4 METTL2B TMEM129 PPM1G PGM1 DCTN2 RPRD2 JPH1 SATB1 ALS2 TECPR2 MN1 HIF1AN NAP1L4 RAB12 MT-ND6 GPATCH11 FBP2 MYOT CASP8AP2 PRDM4 GANC EEF1A2 POLR2C HAPSTR1 DDX1 ZC3H15 VPS37A CLCC1 PFDN1 CARNMT1 TTL MTMR10 ZBED4 RUNDC1 BOP1 MRPL50 BRD7 FHIP2A ITPKB RCBTB2 TP53RK UFL1 SOCS6 HAGHL DNAJB12 AZI2 PHOSPHO2 WAPL MOB2 SNX29 MYLK2 VCPIP1 TMCC1 PIGT OGDH STBD1 OSTC SLC60A2 GHR DENR CAMSAP1 CHCHD1 MIB1 CEP76 SPRTN MAPK3 BPGM TMEM62 PSMC3 CAMK2D G3BP1 RIC8A NARF YAE1 GAPDH SH3RF1 METTL16 CUL1 MKLN1 CTTNBP2 NEDD1 PSPH TMF1 EML4 ENDOV SCAMP5 MAT2B SNX24 PSMA4 PANK2 CDC5L LDB2 LARP1B MLLT3 RPUSD1 STRBP WDTC1 MAPKAPK3 GPBP1L1 ZYG11A ADAMTS9 FAM114A2 DUS1L AIMP1 GLRX TMOD4 PFDN6 SLU7 MRPL35 TMPO USP45 UBE2Q2 MBNL1 ABCF3 LSM4 THOC5 MIB2 ERBB4 ABCF2 DOHH DNAJB5 NOX1 C2CD5 HDGF MBD4 CDK19 TMED5 PSMC2 LARP4B NANS ENDOG SLC35G1 UBXN2A RB1CC1 GPHN MIGA2 KLHL26 WDR5B PCGF6 PSMC6 ADCY9 RMND5A CAPZA2 SOS1 PSMD6 SEC16A ZNF318 PPP1R3A CTNNBL1 UBE4A IMPA1 IL1RAPL2 OSBPL2 CAPN3 EPN3 SNIP1 LEPROTL1 DBR1 UBE2S VPS8 PFN2 MED1 COQ8A PREB NPEPL1 GDF3 PTER ALKBH5 MOSPD1 ASH1L SLC25A43 GYS1 ZBTB48 PLPP7 HMGN1 PLA1A GLYCTK IPO8 RPP25L COX17 ADSS1 ANKRD10 CRBN MBNL2 AKT2 TFEB RPRD1B EIF4G2 PSMD1 FAM3C CRYZ GPI PHF21A ARMC6 GSTK1 CCDC127 E2F6 ZFYVE9 KLHL31 UBE2N PTEN NBN CALM2 RNF114 CALM1 VPS37D BMF MITF PPP1R37 ARGLU1 THAP12 ASRGL1 CRYL1 ZNF148 CHMP7 CLSTN1 SMPX ANKRD49 FAM133B TOMM20 BEND7 FASTKD2 CACNA1S COPS5 TERF2IP RNF123 MTFP1 SVIL NSFL1C CREBBP NFE2L2 CAB39 PPIF CHMP5 ACBD5 TUBGCP4 TVP23B PRELID3A PPP1R2 MRPL33 YME1L1 DCAF12L2 GRTP1 MOB4 RPS6KA6

Column: mmc7.xlsx-blue-Table_S6_Hub_genes_in_the_blue_module
Genes (313): ACO2 NIPSNAP2 NDUFS5 ABHD3 NDUFB1 EIF3M CCDC85A ARHGAP5 TRIO UQCRHL SELENOS RREB1 FBXW5 NDUFB6 OPA3 PAIP2B IWS1 TSPAN9 NDUFA13 FAM162A UQCRQ MRPL15 NDUFV2 NDUFB2 SLC25A3 UQCRC2 ATP5MK PRDM11 COX7A2L SDHD NDFIP1 MYBPC1 SLC25A20 UGP2 OIT3 KANK3 SLIRP CD320 RABIF BTBD7 EAF2 HAT1 EMC2 PRPF8 PDHA2 SEC23IP DCXR EGFL7 NDUFS3 NFS1 DBI WASF2 CDK12 TANGO2 RRP1B MKNK2 LGI2 SRD5A3 UQCRFS1 TNRC6B PHB1 CMTM4 L2HGDH NDUFB5 DHRS4 SOD2 UQCRB STAU2 SCAF8 TFRC ACAD9 PAK1 ATAD2B MB ATP5MF VWA8 NELFB RILPL1 TBC1D9 ETFA MAVS WAS S100A1 SLC25A4 CNOT9 NHERF2 ATP5PB RO60 BLZF1 HHIPL2 PRXL2A UQCRC1 HSD17B4 AHCTF1 SPG7 NDUFA8 MT-CO1 ORC5 G6PC3 SAMM50 SP3 MMEL1 GRB10 NAA60 POLR2B PHLPP2 NDUFS8 JPH3 CECR2 NDUFA12 MRPL21 PFDN2 CLN6 BTRC FKBP3 ATG9A HARS1 ARHGEF9 ESM1 NDUFB3 TP63 MIOS PPP1R14C ATP6V0E1 BPNT2 ATP5F1D NDUFV1 TSTD2 YTHDF2 ATP5MC1 ATP5ME NDUFA10 UBE2R2 PELO DAGLA SLC19A1 DCUN1D2 KLF12 RTN4IP1 PTGR2 PDHB MT-CYB NDUFS2 AGPAT5 MED17 DPH5 ECHDC2 UBE2J2 PLPBP CARS2 SDHA SEPTIN5 TRAPPC11 CHCHD3 MAGI1 NDUFS4 NDUFA2 MCF2L MICOS13 ATP5PD NDUFA5 MEX3D COQ5 MDH2 PMM1 ZDHHC12 MFN1 MCRIP2 MRPS5 LYPLA1 ZBTB41 AIFM1 CASZ1 MT-CO2 POLDIP2 NMT1 GFOD2 MRPS35 XPO5 LEO1 FABP5 LAP3 MGARP SMPD1 SLITRK2 WDR3 MDH1 NDUFA9 HNRNPA1 RPL21 HADHB DLL4 LACTB2 MT-CO3 PECAM1 POLA1 FASTKD4 SNAPC5 C1QBP MSANTD4 SIMC1 PLEKHF1 RAB3GAP2 MCCC2 NDUFV3 GBF1 VDAC2 HSPE1 GOT1 GLRX5 DDX47 CD36 ME1 ENAH COQ7 RPL27 BCAP31 COX7B MICOS10 EPN2 NDUFB9 MRPL43 POMGNT2 FBXO3 MTCH2 NDUFC2 PLIN4 PRRC2C HADHA HIPK1 MGLL COXFA4 UBN2 RAB11FIP2 NDUFB10 F8 PRDX1 MT-ATP8 ETFDH SEC61G MT-ND5 TPM2 ATP5PF NOP14 ACSL1 EEPD1 MIX23 TFPI ACADL YTHDF1 KRIT1 PTN TMEM161A NDUFA1 NSMCE2 UXS1 RRAGD HIBCH COQ6 GNPTG CYCS TIMM8A HMGCL ARF1 NAA20 PDK4 C9orf72 ACAA2 DLD CMTM8 YY2 CHM AMY1A CPT2 NDUFS1 APPBP2 SDHB MT-ND4 NAPEPLD NDUFS7 NIT1 VPS4B TDG CAV1 FHL3 COX4I1 ATP5MC3 ANKH ZNF638 BECN1 MRPL1 TMEM106C ATP5F1C CYLD TRIAP1 ATP5MJ PCBP2 SEC24B HIC1 NFYC COX6C TXNDC9 SMC6 NDUFAB1 HSCB PDK2 SCO2 ECH1 TXN2 ZNF507 ARAP3 AGK COX5A

Column: mmc7.xlsx-magenta-Table_S6
Genes (172): UTP3 MCCC1 ACAD8 KLF2 MYL3 GRAMD2B SEMA3F KANK1 WDR1 PPIP5K1 ETFRF1 PSMG4 WFS1 IMPG2 DHCR24 TPM3 CABLES1 CRYM ACOT13 EDA UQCC5 SNTB1 DDX23 CHP1 GPAT4 MPV17 TOM1L2 ECI1 MPP3 FXYD6 EPB41L1 SEMA6A ATP2A2 TWF1 HSPA4 LIPH AARS1 GCSH MYOM2 CRYAB FGF12 HMOX2 ACSS2 TSEN2 EVA1B IQUB MALL NTNG2 AUH COX6A1 LPL ACTA2 TBC1D15 TBC1D16 TMEM204 B4GALT4 ATOX1 KCNK3 PALMD MDM4 C18orf21 PINK1 RCAN1 LMOD2 BNIP3 MYO1D MYH7B DDTL HOXB9 SCAP CSRP1 DBT MSRB3 FBXL2 ARL6IP4 TMOD1 EDN1 SLC45A3 NT5C2 CLIC4 SCG5 HECW2 SMTN LONP2 ZNF423 IVD STK17A PRXL2C HEATR3 MYLK GLRX2 AARS2 STC1 FMC1 STAU1 MYOZ2 IFNGR2 DNAJC28 NECAB2 UBE2QL1 EPHX1 SPATS2L TNNI1 DENND2A RGS5 YPEL2 FBXO22 PPP2CA PCYT2 PPDPF SLC20A2 TIMP4 MYH11 VOPP1 SAAL1 SLC38A3 GCDH DECR1 LAMP2 EPHX2 PCBP4 RSPO3 IFI27L2 METTL21C ECHS1 ARX PDLIM1 IDH2 PXDC1 NPAS2 PDE6C FZD4 MTNR1B RALGAPA1 DNAJC2 KAZALD1 TYRP1 NR4A3 RASD1 FAXDC2 CEP43 LMOD1 SLC25A42 BLVRA CAMK1D HSPB7 DGLUCY SETBP1 LSS GABARAPL1 MRPS6 SMYD2 SPOUT1 CHN1 DPYSL3 ACOT11 GPNMB FABP3 MPC2 TM6SF1 IPO5 MYL10 SREK1IP1 TAGLN ABHD18 TLE5 ALAS1 LANCL2 DUSP14 SLC25A22 TRARG1 LDHB

Column: mmc8.xlsx-Table_S7-Table_S7
Genes (191): DUSP14 EGFL7 TMEM65 RSPO3 MYL10 NFS1 HSD17B3 KAZALD1 ATP5MC1 PTN GLO1 PFN2 CEP76 ZBTB41 TMEM204 PRXL2A NDUFA13 DNAAF10 TMEFF2 PGAM1 NDUFA5 RCAN1 NTNG2 TNNI1 NDUFAB1 BLVRA TP63 ABHD3 NDUFV1 SCG5 GRAMD2B TM6SF1 ADGRG1 LDHA NEK9 STK17A EVA1B MRPL15 DHCR24 HSCB DPYSL3 ABCF2 NAPEPLD OSTC SMTN SLC25A43 FABP5 PLA1A ESCO2 ADAMTS9 CCPG1 PMM1 CASP8AP2 NOX1 SNX29 SLC25A4 MAVS CLDN1 TLE5 ESM1 IQUB PLIN4 NDUFS7 AK1 TPM3 FHL1 CALM2 FABP3 WFS1 GCN1 TPI1 ORAI3 WAS LDHB VPS8 OIT3 SLC35G1 SNTB1 SLC25A20 NDUFS3 HOXB9 ALAS1 ATAD2B GRTP1 FGF12 MPV17 EPHX2 ECI1 TIMM8A CALM1 MGARP ECH1 CMTM8 CRYL1 FHL3 HADHB GANC VOPP1 MCEE UQCRC1 THEM4 NRSN1 MMEL1 CNOT4 PPP1R14C EAF2 PCBP4 SMCO4 FBP2 MB ABHD18 HHIPL2 DPH5 COX6A1 TMEM183A NDUFS2 MRPS6 RPS27L PDK4 IFI27L2 PRDX1 MYOZ2 PGK2 ATG9A CAPZA2 ADARB1 GCC2 IMPG2 ZNF507 ETFA MTNR1B SATB1 AGTPBP1 TFDP2 LGI2 RPUSD1 CRYZ PGP PGM1 HADHA COQ8A FXYD6 GAPDH POLR3A TFPI TPMT ACSS2 GPI HOXA7 MPP3 MCF2L PREB PKLR MTFP1 LARP4B TMOD1 SLC37A4 NDUFV2 MYBPC1 TMEM62 GLRX5 DGLUCY CLSTN1 ZDHHC12 MGLL NUDT12 PPP1R3A MCM10 ACAA2 TFRC JPH3 MTCH2 WDR1 COX5A AIFM1 METTL21C NEK6 MIGA2 LPL PDK2 SLC5A6 FMC1 ACOT11 TTL RO60 ARHGEF9 SLC35G2 NDUFA10 NDUFB2 TPM1 MDH1
